Paper: PMC8404280
Source: Rummagene, which extracts columns of genes from supplementary tables. Genes are given as human symbols even where the study used another organism, and not in the table's order.

Column: 12962_2021_310_MOESM1_ESM.docx-1-
Caption: The literature search was undertaken from inception to 4th February 202**1**  Additional file 1. Search strategy for PubMed, Embase, Web of Science, and CINAHL databases
Genes (14): PSMD1, RPS13, RPS15, RPS16, RPS17, RPS18, RPS19, RPS20, RPS21, RPS23, RPS24, RPS25, RPS26, RPS5
